Source: Rummagene, which extracts columns of genes from supplementary tables. Genes are given as human symbols even where the study used another organism, and not in the table's order.

Genes (32): GSK3B RAC1 TGFBR3 MAP2K1 PAK1 MAPK14 RHOA TGFB1 PTEN MYC SMAD4 AKT1 TGFBR2 MAPK11 SMAD2 MAPK8 MAP3K7 ZHX2 MDM2 WWTR1 CDC42 TGFB2 SMAD7 TGFB3 SMAD1 SMAD3 YAP1 MAPK13 JUN PAK2 CAV1 TGFBR1
Column: biomedicines-09-01954.nxml--Unnamed_0
Caption: strongly activated the TGF-β receptor and canonical pathway signaling downstream of the TGF-β receptor (**Table 3**)  Upstream regulator analysis in primary human stellate cellsUpstream Regulator:TGF-β signalingTGFB1TGFB2TGFB3TGFBR1TGFBR2TGFBR3Canonical TGF-β signalingSMAD1SMAD2SMAD3SMAD4SMAD7SMAD2/3/4SMAD1/5/9Non-canonical TGF- β signalingvia ERKRASRAFMAP2K1ERKCAV1via JNK/p38MAP3K7JNKMAPK11MAPK13MAPK14AP1via Rho-like GTPasesRHOAROCKCDC42RAC1PAK1PAK2via PI3K/AKTAKTPTENGSK3BMDM2MYCMTORC1HIPPO signalingYAP1WWTR1

Paper: PMC8698820
